Gene lists read by software from the paper's tables and supplementary files (Rummagene). Names were converted to human gene symbols, whatever the organism studied; row order is not kept.

Genes (726): FUBP1, AP3S1, ZFR, TAF8, ARPC3, NCOA5, SARNP, SPTAN1, NOC3L, CCT8, BUD13, DHX15, NOP58, CWF19L2, SMARCC1, PPIH, RPL23A, DDX42, SF3B6, MYO1D, SMARCE1, CDH2, PPP2R5E, SRP9, NXF1, DHX35, HNRNPA2B1, PPWD1, UBTF, RPL9, DNAJB11, SNRPA1, NACA, DYNLRB1, SNRPE, SNRPA, CHERP, TAF4, PCM1, RPS14, TRIM28, GPATCH1, PKM, RPL19, SF3B1, CSTF1, AQR, AP3D1, PPIG, CAVIN1, HP1BP3, LSM3, SNRNP40, DDX18, PRPF8, RPS6, CSTF2, FARP1, PRPF38A, WDR83, SRSF7, CAPZB, KIFBP, SVIL, ATP5F1C, ARPC2, FBL, HMGXB4, SMARCA4, FMNL2, P4HB, VIRMA, BCLAF1, FLOT2, TAF13, TMA16, IK, RSBN1L, ARPC1A, SF3A3, UACA, PRKDC, PARP1, RPLP1, ZMAT2, VDAC2, SMU1, PRPF3, SPTBN2, RAI14, SF3A2, POLR2A, WBP11, RUVBL2, CDK12, BPI, USP7, RPL11, HNRNPL, HNRNPR, UPF3B, RTRAF, CBX3, DDX23, ABCF1, FXR1, KHSRP, SUGP1, ACTN1, RTCB, API5, SUPT16H, ABLIM1, KPNB1, DDX46, DDX5, H1-10, YWHAB, PHF5A, RPS28, FIP1L1, RPS5, SRSF4, ZNF207, AKAP8L, RPL27A, VIM, YES1, HSPA8, SNRNP200, SNRPC, TAF9B, TJP1, GNB2, SLC25A5, PRPF31, WDR75, RPL7, ATP1A1, EEF2, TAF9, U2SURP, POLR2C, MTX2, RPL28, MRE11, GAR1, TFIP11, TAF2, PPIL4, BRD9, SCAF11, PABPN1, HSPA5, MDK, TJP2, H3-7, PABPC4, PCBP2, EIF6, GEMIN4, USP39, CORO1B, PQBP1, PPP1R9A, STUB1, CAPZA1, RBM15, RPL32, PRDX1, TUBB, TARDBP, WDR12, HLCS, SNRPF, SRSF5, YWHAE, SNU13, SIPA1L1, BUB3, DNAJC17, NUCLEOLIN, EIF3F, RAN, GNG12, LIG3, ATAD3A, CRNKL1, YWHAQ, DNAJA2, RPL4, DDX41, ZC3H13, ARPC5L, ZNF326, ZC3H14, SRSF2, GNL3, H4C1, ARRB2, FLNA, SFPQ, DNAJA1, H3C15, HMGA1, TOP1, RPL13A, TAF7, THOC2, ZC3H11A, CORO1C, SNAP23, LGALS8, RABL6, SDF2L1, CPSF2, KRT18, HNRNPD, RPS4X, THOC6, LSM4, CSNK2A2, DEK, RPL35, IGF2BP3, MAP3K3, WDR6, PCBP1, SRPK1, POLR2L, DHX8, SAMM50, RPL37A, RO60, STRAP, JPH1, TCOF1, EIF5B, MRTO4, THRAP3, TAF6, CPSF1, SREK1, RPSA, STRBP, SMNDC1, RSRC1, SREK1IP1, SLU7, ELOB, MYO1B, MLLT11, MACROH2A2, ACTG1, PSPC1, SRSF6, SF3A1, NOP2, RPA1, FRG1, PNN, ZCCHC17, TRA2B, HNRNPF, LUC7L, HNRNPH3, GPATCH11, SFSWAP, CIRBP, TRA2A, NOS1AP, PTPN13, GNAI3, RPL24, POLR1G, BMS1, FLOT1, SAFB, DSP, FAU, SRP14, RPL35A, DPY30, CACTIN, CFL1, PPP2R1A, PTPRG, PPIL1, SNRPD1, SNRPB2, MYEF2, LMO7, CHCHD3, RPS23, CASK, NEXN, GRSF1, RPL18, GAPDH, PLRG1, FXR2, POLR1C, THOC5, LARP1, ZNF830, CAAP1, ILF3, CD59, TAF5, DNAJC9, RPL7L1, RBM8A, WBP4, PHRF1, ERH, CPSF4, SIPA1L3, C1QBP, XRCC1, RBM39, RPL15, RBBP6, PUF60, HADHA, MYH1, NOLC1, CHD1, MDC1, ELOC, NAP1L1, ZCCHC8, BUD31, MTREX, CD2BP2, PSMC4, RBBP4, CFL2, RPS3, PRKAR1A, RBM3, CTNNBL1, NOL6, CBX1, POLR2E, CCAR1, SPTBN1, SART1, HSP90AA1, DYNLL1, NKTR, DYNLL2, IRS4, CHTOP, XRCC5, RIOK1, RNF113A, RPS27, ATP5F1B, ARL6IP4, PRPF19, POLR1F, NAT10, CORO2A, CDC5L, DHX38, BANF1, ZC3H18, ANK2, MOXD1, GNAS, PTBP1, GPKOW, RPS8, TAF3, NONO, RPS20, RFTN1, RPL38, POLR1D, PPP1CA, RPL3, C1orf226, LYAR, RPS12, RPS11, TMOD2, YBX3, NOP56, CTTN, RPA2, SF3B2, EIF3D, CTNNA1, RPS3A, DDB1, ENO1, ELAVL1, H2AC21, PABPC1, PPP1R12A, PDCD11, CENPV, SNRNP27, NCBP1, PLEKHG3, RNPS1, PRPF6, SLC25A3, BRD7, SSBP1, WDR1, SCAF4, GPATCH4, MED19, POLDIP3, SYF2, HNRNPUL1, FMR1, RPL14, PWP1, SF3B4, SF3B3, SON, PRPF38B, LIMA1, CPSF3, GTPBP4, U2AF1, RPL8, SNRPD2, PPP1CC, MYO1C, PPIL3, EIF4B, WDR77, SLC25A13, C1orf35, SRRT, LSM2, HNRNPAB, GTF2I, CCT2, NFKBIL1, PAXBP1, RPL5, CPSF7, FAM32A, THOC3, JUP, MKI67, VCP, RPS2, EIF3I, XAB2, RPS13, SNIP1, TOP2B, TMOD3, ARPC5, CWC25, RUVBL1, POLR1B, DAZAP1, LTV1, NOP10, WDR33, EIF2S2, CGN, RPL10A, NCBP2, BCAS2, RP2, CWC22, DDX6, DDX17, IMMT, TIAL1, CIBAR1, BAG2, HNRNPA0, LSM6, RPS27L, RPS24, RPL31, ANK3, NUDT21, XRN2, TP53, HNRNPH2, ZGPAT, AIFM1, PTGES3, HSPD1, MED11, LMNB2, TAF10, NPM1, EIF3A, RPL6, POLR2B, DBN1, CBX5, DKC1, CAPRIN1, DSG2, SRSF1, STAU1, RPL13, SYNCRIP, PHIP, FYN, PPIA, DDX39A, MYCBP, CCAR2, CDC40, RALY, DNAJC8, AKAP8, ACTN4, SCAF1, H1-2, YTHDC1, CBLL1, RPL27, RSL1D1, RPL10, RPL34, POLR1H, IGF2BP2, PRMT1, RPL21, EFTUD2, RSRC2, RAD50, ILF2, MYL6, SRSF3, SSB, CFAP20, U2AF2, SPEN, LSM8, NRDE2, SCNM1, G3BP1, NCBP3, SNW1, TAF11, EMD, DSTN, TXNL4A, SRRM1, HNRNPM, POLR2H, MYBBP1A, LSM5, ARGLU1, RPL23, STK38, HSPA9, RBM10, XRCC6, ANK1, FUBP3, KIF2A, LUC7L2, MFAP1, HSPA4, CLASRP, AIF1L, PSIP1, RPS17, NUFIP2, RBM5, DDX21, RPL18A, POLR1E, ADAR, RPS9, CTNNB1, SNRPD3, RBM42, HNRNPA3, DNAJA3, NKRF, TAF12, SLIT2, GNAI2, GTF2A2, PCNP, ALKBH5, RBM17, RPS19, AP3B1, SRSF9, PRP4K, BRIX1, DDX1, RBM22, CIRSR, WDR43, DHX9, SCIN, FUS, SF1, LMNA, UBL5, DHX16, SETD2, SAP18, NKAP, EPB41L3, SF3B5, ACTL6A, DDX20, PRPF4, CPSF6, C19orf47, RPL36, SLTM, ISY1, MPRIP, PPP1R9B, RBM14, USP16, HNRNPK, RPL30, LSM7, IGF2BP1, RCN2, SNRNP70, MYH10, PES1, HNRNPDL, SKP1, SSRP1, UPF1, PPIE, DAXX, G3BP2, BASP1, EPB41L2, CHAF1A, WTAP, FAM133B, EIF2S1, LYN, TAF15, TUBB4B, HNRNPH1, PTBP3, RP9, EIF3H, TCERG1, CAPZA2, INA, KHDRBS1, KPNA1, CLNS1A, LMNB1, PKP2, ELOF1, POLR2D, DHX30, CCT5, PPIB, HNRNPC, POLR1A, RPS15, RBMX2, SAFB2, TWF1, RPS7, PGAM5, CCDC12, KPNA2, RPA3, PRMT5, AGTPBP1, MATR3, SLC16A1, RPL22, DDX50, NBN, HSP90AB1, ACIN1, DDX39B, MACROH2A1, SRPK2, GNB1, ALYREF, HNRNPU, RPL7A, SAP30BP, PRPF40A, MKRN2, C9orf78, AKAP17A, NAF1, HADHB, SQSTM1, RPS18, KIF11, RBM25, SEC16A, SLC25A11, CWC15, THOC1, RPL12, RPL29, LUC7L3, SRSF11, RPS15A, EIF4A3, LIN7C, RBM15B, TRIM21, VANGL1, CKB, SRRM2, RPLP2, CWC27, RPS25, MED4, TOP2A
Column: 41467_2021_25185_MOESM5_ESM.xlsx-FLAG-IP_TREx-293-Gene_names
Caption: was employed to identify endogenous PERM1 interactors in skeletal muscle and heart (Supplementary Data **4**)  Supplementary Data 4

Genes (760): CDK12, CLNS1A, GRB2, CCT6A, SNRPD3, SERBP1, RPL35, SDF2L1, HNRNPA2B1, SRSF5, NOP2, PALM2AKAP2, PRPF38A, CORO1C, VIRMA, RPL19, POLR1C, GRN, YWHAQ, CPSF3, P4HA1, SRSF2, NPM1, RBM5, CCT5, TAF9, ARRB2, DDX1, WDR6, LUC7L, DNAJC17, EPB41L2, DDX46, NUDT21, SAP18, CCT8, PSPC1, POLR2A, FTSJ1, DDX23, RPL7, UACA, HADHA, DDX47, TAOK1, C1QBP, SF3A2, PPIE, CTTN, CIRSR, HNRNPAB, MYO1B, PRPF31, CAPRIN1, SRSF10, PHF6, RALY, STAU1, LMO7, RPL8, PAG1, SDE2, HTATSF1, AKAP17A, ENAH, PIK3R3, EIF3I, ANK2, DAPK1, SPTBN1, RPL18, FMR1, SON, RPAP2, POLR1H, TXNL4A, PCNA, RPS8, RPL10, CORO2A, RBMXL1, MYO1C, YWHAG, POLR1B, ZNF326, DAZAP1, FAM76B, LZTS3, CENPV, GRWD1, SNRPD1, SRSF3, RBM15, ELOC, NOLC1, TAF5, SCAF4, GPATCH4, RBM22, ZC3HAV1, NF2, EPB41L3, MARCKSL1, SNRPE, GLG1, CTNNBL1, GNAS, FXR1, ZC3H14, RCN2, SNRPA1, TBC1D24, PABPC4, TRA2B, KIAA1671, POLR2G, CIRBP, CWC15, HNRNPU, SNRPF, SSBP1, RPS27, GNB2, TAF11, RPL13A, BANF1, CD2BP2, YBX3, LRRC59, DYNLL1, TP53, G3BP1, HNRNPA0, WBP11, RBM6, CACTIN, GPHN, SNRNP27, ALKBH5, SAP30BP, HOMER1, HLCS, HNRNPH3, POLDIP3, IGF2BP2, RPL11, CTNNA1, HSPA5, SF1, RSBN1L, OBI1, TAF10, POLR1E, PRCC, FYN, TTC14, U2AF2, CCAR2, USP39, NEXN, ZMAT2, CDC40, RPS15, SLIT2, LRRFIP2, YES1, TAF6, RPL4, STUB1, GPALPP1, DDX5, TWF1, SMARCC1, IGF2BP3, RPS16, RAE1, KHSRP, AKAP8L, ZC3H11A, SPEN, NOP10, MAT2A, CCDC12, YTHDF2, SRSF4, SF3B4, SAFB2, SF3B1, FRG1, PABPN1, TIAL1, KIF2A, BCAS2, DHX15, NCBP2, PHRF1, RBM3, DNAJB6, TAF7, RPS13, MYO18A, NUFIP2, YWHAZ, SRP9, GNAI2, SMARCA5, THOC3, RPL22L1, DCAF7, SNU13, NEFM, GAPDH, SNRPD2, RPS12, ZNF830, SRRM2, CPSF1, RAP2B, ACTN4, CDH2, PRDX1, PRMT5, NHP2, U2AF1, CBX5, XAB2, MATR3, PPIH, RPS20, PKP4, RBBP4, TAF8, AMOT, EIF2S2, TAF15, GAR1, RPS10, GTPBP4, DHX8, CBLL1, EFTUD2, TFIP11, RPL3, RPS28, AQR, ACTG1, SNRNP200, PFN1, RPS11, SMNDC1, EPB41, RBBP7, SVIL, ERH, METTL3, RPS15A, WDR12, CHCHD3, SREK1, DHX38, RAN, TOP2A, KPNA2, ILF3, PQBP1, HSP90AA1, LSM2, YWHAE, SF3B2, TAF9B, RPS3A, HNRNPL, TMOD2, EIF3A, ALDOA, ELAVL1, SFPQ, LSM6, RPS17, MYH10, ACTN1, GTF2I, RPL31, LTV1, PKP2, PHF5A, EIF4B, FUBP3, PPP1R12A, SUGP2, RPS3, SLTM, NSRP1, ARHGAP21, HNRNPR, PPIL2, RAD50, PPIG, ARGLU1, CAPZB, RPL27A, CCT2, ANK3, RPS14, DDX17, POLR2B, ATXN2L, NKRF, LUC7L3, RPS18, GPKOW, LMNB1, GNAI1, SRP14, SQSTM1, IMMT, EIF2S1, MYO1D, SF3B6, PACSIN3, FARP2, BAG2, GJA1, HNRNPDL, MFAP1, HSPH1, SNRNP70, DKC1, DNAJA1, PRRC2C, RPS25, DSP, HNRNPK, CCAR1, YWHAB, H1-10, TAF4, CTNND1, SPECC1, ZC3H18, MYL6, LZTS2, TMOD3, NCOA5, EMD, TUBB, RSRC2, GPATCH11, CELF1, PPWD1, CSDE1, RBM17, ATP5F1C, PRKRA, ABCF1, RPL7A, RPL14, RPL27, EIF4G1, GNG7, SRSF7, SUPT6H, TPI1, RPL38, XRCC6, RBBP6, CSTF2, PTPN13, HNRNPF, SRSF8, YTHDC1, RPS4X, NKAP, TRIM28, RPL13, RPS7, RPS2, CWC27, AKAP8, IGF2BP1, GLIPR2, CDC5L, GNG12, UBTD1, FLNB, LARP1, SUGP1, RSL1D1, USP6NL, SLC25A5, ZC3H13, PARP1, HADHB, RBM10, SPECC1L, DNAJC8, TCERG1, SMPDL3B, LUC7L2, SAFB, UPF3B, SF3B3, GNB4, SF3A1, RUVBL2, FYTTD1, WDR83, DNAJA2, DDX42, MYH9, RBM25, POLR2L, GPATCH1, RPL22, NXF1, PLS3, PPIL4, PPP2R1A, SNAP23, RPL12, RPS9, SRRT, DDX39B, RAP2C, ISY1, PNN, LSM8, PATJ, POLR1F, SLC25A11, HNRNPD, EFHD1, CFAP20, THOC7, SYF2, HNRNPUL2, FLOT1, FBL, DLST, NOP58, MSI2, PALS1, TPM3, MOV10, PRPF3, PPP1R9B, YBX1, BUD13, RO60, RPL23A, DDX41, THOC5, LYAR, FLNA, CPSF2, CPSF6, EIF4A1, RTRAF, SF3B5, SLU7, THOC2, RPL21, RPA1, SCAF1, PPP1R9A, NKTR, ZCCHC17, CPSF7, PPIA, HNRNPM, PIK3R2, ARPC3, HNRNPC, RP2, ACTB, PPIL1, P4HB, POLR2E, WDR77, NAP1L4, SETD2, RPL37A, FLOT2, DDX21, TXN, LSM5, CGN, CHERP, ATAD3A, ZCCHC8, MRTO4, SMARCA4, ARL6IP4, SNRPC, GNL3, XRCC5, SMU1, POLR1A, H4C1, ESS2, RPS5, POLR2I, CHCHD6, PGAM5, NACA, API5, RPL34, CTNNB1, RPL35A, RPL6, RAI14, RPLP1, SSRP1, NCBP3, PRPF8, RBM7, CAPZA1, FXR2, BUB3, RBM15B, SCAF11, DNAJA3, PPP1CC, G3BP2, ZNF638, PPP1R8, PRPF4, SNIP1, RPL9, RBM4B, PPP1CA, EIF3G, TJP1, FAM120A, SARNP, THRAP3, NKAPD1, RPL18A, GPATCH8, SIPA1L3, TRIR, RUVBL1, PHLDB2, HNRNPH1, CHTOP, LSM4, NOS1AP, BRD9, EIF4A3, SNRPA, WDR1, MACROH2A1, TOP1, JUP, KIF14, AIFM1, RTCB, U2SURP, C9orf78, FUS, CFL2, CKB, ZFR, CCDC97, HSPD1, RPS23, NOP56, RBM39, PPHLN1, WTAP, BCLAF1, EIF6, SDCBP, PTBP1, NCBP1, HSPA8, RPA2, PCBP1, CFL1, SIPA1L1, IRS4, RP9, THOC1, CD55, FUBP1, HAX1, CPSF4, RNF113A, SRSF9, PRP4K, EWSR1, SRSF6, ENO1, DBN1, NOSIP, DHX36, RPS6, H3C15, DNAJB11, RSRC1, CSNK2B, RPL24, FIP1L1, PES1, CASC3, TRA2A, HSPA9, CSNK1A1, PUF60, RBM42, DHX30, NUCLEOLIN, ADAR, RPL15, SART1, EPB41L5, MIF, RPL5, PRPF38B, MLEC, ABLIM1, HNRNPH2, STRAP, DDX20, THOC6, DDX18, YWHAH, PAXBP1, BUD31, HSPA4, MAGI1, SRSF1, CBX3, PPIB, IMPDH2, RBMS1, SKP1, CORO1B, PLEKHG3, CAAP1, CSTF1, ZGPAT, TARDBP, RPL10A, SFSWAP, RPS21, P3H1, RACK1, VIM, PPIL3, DSG2, C1orf35, PRPF6, HNRNPA3, UBTF, WDR33, SSB, HSP90AB1, SF3A3, XRN2, TCOF1, ACIN1, CLASRP, PLRG1, RPL23, RBM4, JCAD, RPS19, RNPC3, SPTAN1, PTMA, RPSA, HSPB1, RRAS2, STK38, RIOK1, CD59, RPL32, TAF2, SNRNP40, PCNP, IK, CLK2, DUSP11, POLR2C, DYNLRB1, H1-2, MKRN2, DOCK10, KHDRBS1, ATP5F1A, RBM8A, RPLP2, SUPT16H, PCBP2, LIMA1, SRRM1, DDX50, NUMA1, ACTR3, RPL36, RPL28, TRIM21, CWC22, BAIAP2, DYNLL2, PRPF40A, TAF12, SNRPB2, RNPS1, RPL30, GNG5, RBMX, DHX9, WBP4, RBM14, GNB1, TSLIG3A, EIF5B, KEAP1, POLR2H, UPF1, SNW1, SPTBN2, YLPM1, TCP1, NONO, UBL5, LYN, GNAI3, NFKBIL1, RPL17, CRNKL1, ALYREF, HNRNPUL1, MPRIP, CDC42, PRMT1, SYNCRIP, RPS24, CCDC9, DHX35, MARCKS, SRPK1, LSM3, TAF1, CCT3, DSTN, TJP2, SRSF11, FMNL2, LARP4, MRE11, DDX39A, TAOK2, MDC1, SLC25A3, CSNK1G3, ZNF207, PRPF19
Column: 41467_2021_25185_MOESM5_ESM.xlsx-IP_transmembrane_mutant-Gene_names
Caption: was employed to identify endogenous PERM1 interactors in skeletal muscle and heart (Supplementary Data **4**)  Supplementary Data 4

Paper: PMC8361071
